Paper: PMC9682244
Source: Rummagene, which extracts columns of genes from supplementary tables. Genes are given as human symbols even where the study used another organism, and not in the table's order.

Column: fgene-13-958540.pdf-4-CCL2
Genes (26): CCR4, CCR5, CCR8, CD80, CSF2, CXCL10, CXCL8, IFNG, IL10, IL13, IL1B, IL1R1, IL23A, IL6, IRF3, MPO, NLRP3, NOD1, RAG1, RIGI, STAT4, TBX21, TLR1, TLR5, TLR7, TYK2

Column: fgene-13-958540.nxml--Gene
Caption: in the middle ear mucosa of huNSG mice at 48 h post NTHi infection (**Table 2**)  Comparison of human genes with a >3 Fold difference in the middle ear of huNSG mice at 48 h post NTHi infection, with those same gene expression from WT mice (Hernandez et al., 2015) at same time, and human PBMCs isolated from pediatric OM patients (Liu et al., 2013). (FC, fold change; NA, data not available, positive values indicate up-regulation and negative down-regulation)CCL2TLR7RAG1IL6STAT4IL1BNLRP3DDX58CD80NOD1TLR5CXCL8IL23AIL1R1CXCL10TBX21CCR4IL13IL10IRF3IFNGCCR5CCR8TLR1CSF2TYK2MPO
Genes (27): CCL2, CCR4, CCR5, CCR8, CD80, CSF2, CXCL10, CXCL8, IFNG, IL10, IL13, IL1B, IL1R1, IL23A, IL6, IRF3, MPO, NLRP3, NOD1, RAG1, RIGI, STAT4, TBX21, TLR1, TLR5, TLR7, TYK2
